Source: Rummagene, which extracts columns of genes from supplementary tables. Genes are given as human symbols even where the study used another organism, and not in the table's order.

Genes (45): CHI3L2 ANKIB1 ARHGEF9 DHRS11 CDK4 CD59 ARRB2 CCL23 CD27 LRRC69 DLEC1 GPATCH2 PDPN S1PR1 AZU1 ITGA8 CARNS1 VAC14 ITGA3 ASCL1 SLC29A4 IL1B ING1 NAPSA KRT6A CA9 AKAP6 STX11 CCR7 CD36 AEBP1 CXCR4 CBX1 GLYCTK SAXO4 FXYD7 CITED2 TPSAB1 CMA1 PPP1R12B KLF2 AGR2 CNKSR1 IKBKB CAV1
Column: Table_1.xlsx-S1-Unnamed_2

Paper: PMC10850392
